Paper: PMC12785281
Gene lists read by software from the paper's tables and supplementary files (Rummagene). Names were converted to human gene symbols, whatever the organism studied; row order is not kept.

Column: ijms-27-00038.nxml-Table_1-Genes; ijms-27-00038.nxml-Table_3-HOX_Proteins; ijms-27-00038.nxml-Table_4-HOX_Proteins
Genes (33): HOXD11, HOXB8, HOXC12, HOXD13, HOXA5, HOXA2, HOXA11, HOXA13, HOXB13, HOXC10, HOXB5, HOXA10, HOXD10, HOXC11, HOXC9, HOXD3, HOXB7, HOXB2, HOXC8, HOXC13, HOXD8, HOXA3, HOXC5, HOXA1, HOXD4, HOXB6, HOXC4, HOXB3, HOXD12, HOXD9, HOXB1, HOXB9, HOXD1

Column: ijms-27-00038.nxml-Table_5-Gene_Name
Genes (23): HOXC5, HOXB13, HOXD4, HOXB6, HOXD9, HOXB1, HOXB3, HOXD13, HOXD11, HOXC8, HOXB9, HOXD1, HOXC4, HOXB8, HOXB2, HOXC9, HOXC11, HOXA13, HOXA2, HOXC13, HOXD12, HOXA11, HOXA1
